Paper: PMC3859605
Gene lists read by software from the paper's tables and supplementary files (Rummagene). Names were converted to human gene symbols, whatever the organism studied; row order is not kept.

Column: pone.0082672.s003.doc-0-Gene
Caption: and P-values for association with CSF-to-plasma AUC0-4h ratios is provided in on-line Supplemental Material (**Table S1**)  Listing of all polymorphisms assayed, minor allele frequencies, and beta and P-values for association with CSF-to-plasma AUC0-4h ratios in study participants. (DOC)  Click here for additional data file
Genes (16): ABCB1 ABCC1 ABCC4 ABCC5 ABCG2 SLC15A1 SLC15A2 SLC22A2 SLC22A3 SLC22A6 SLC22A8 SLCO1A2 SLCO1B1 SLCO1C1 SLCO2B1 SLCO3A1
